Paper: PMC5567228
Source: Rummagene, which extracts columns of genes from supplementary tables. Genes are given as human symbols even where the study used another organism, and not in the table's order.

Column: 41598_2017_Article_9604.nxml--Upstream_Regulator
Caption: is any alteration of Wnt networks and signaling pathways in the presence of FZD4-SNP rs7**1**  The five top WNT pathway regulators identified by IPA and downregulated by the rs713065/C allele (see Supplementary Table 2 for IPA summary)NOTCH1ERBB2STAT3CTNNB1HRAS
Genes (5): CTNNB1, ERBB2, HRAS, NOTCH1, STAT3
